Paper: PMC13607445
Source: Rummagene, which extracts columns of genes from supplementary tables. Genes are given as human symbols even where the study used another organism, and not in the table's order.

Column: v1.xml-Table_2-Skeletal_Muscle
Genes (10): CACNB1, CHRM5, CHRM2, CACNB4, GRIN3A, CHRNA4, CACNA1S, SCN4A, GRIN2B, GABRQ

Column: v1.xml-Table_2-Prefrontal_Cortex
Genes (7): GRIN1, CHRM3, CALM1, CACNB1, CACNA1I, SCN1B, GABRB1
